Paper: PMC12525490
Source: Rummagene, which extracts columns of genes from supplementary tables. Genes are given as human symbols even where the study used another organism, and not in the table's order.

Column: ijms-26-09812.nxml-Table_1-Gene_Name
Genes (6): ALPL, COL2A1, RUNX2, FABP4, GAPDH, ADAMTS4
